Paper: PMC4203945
Source: Rummagene, which extracts columns of genes from supplementary tables. Genes are given as human symbols even where the study used another organism, and not in the table's order.

Column: supp_jem.20131371_JEM_20131371_TableS1.xlsx-Sheet1-Table_S1
Caption: Supplemental Material
Genes (247): EPCAM CD68 CD276 MPL CD47 F3 JAM2 ICAM4 IL3RA CDCP1 KRT20 BST1 TLR1 MST1R CD24 PROCR IL6ST CD74 ITGAM CD6 MELTF ENPP1 CD38 CD46 CXCR3 SELL ICAM1 PTGFRN ATP1B3 GP9 ITGB3 IFNAR1 ITGAL FCER1G KEL ART1 LAIR1 CD37 CD226 CD70 FAS LRP1 BLNK LIFR RUNX1 RUNX2 CD33 CD3E CD96 ITGB1 ITGAV CD82 CD160 SDC1 IFNGR1 SEMA7A CD4 KLRK1 CCR2 CSF2RA IL7R TNFRSF8 CD63 CD180 MS4A1 DDR1 SIGLEC5 CD19 BCAM TNFRSF4 CD27 IL4R TLR9 TLR2 FUT4 NCAM1 LY6S BMPR1A SIGLEC1 IL6R TLR4 ITGA6 GYPA KLRB1 FCGR2B GATA2 CCR4 CTLA4 ITGA2B TNFRSF9 EPHA7 ART4 ITGB7 CCR7 IFITM1 TNFRSF1A MEIS1 PECAM1 PVR MS4A2 ICOSLG CD320 CD2 LY6D CD7 CCR5 ITGB2 PROM1 KDR CD9 SELPLG CD83 CD8A BMI1 DPP4 LY6E HMMR FCGR1A PLAUR FYN LAMP1 NT5E TEK FZD7 CD79B CDH5 CCR6 CD55 CCR8 IL18RAP MUC13 CXCR6 ENTPD1 BMPR1B PTPRC CD163 THY1 ACE ENG CCR9 PDGFRA CD69 ALK CXCR5 CSF1R LAG3 ITGA2 CCR1 SLC4A1 CD164 CD109 CCR3 ICAM5 LAMP2 CD36 CD274 LAMP3 THBD PTGDR2 CD93 LGR5 SELE BSG SPN MLXIP ACTB CD34 KLRD1 TERT IL2RA GATA1 PDGFRB IGSF3 TNFSF8 CD79A BST2 CD5 CD80 ITGA4 NECTIN3 IGF1R KIT IL2RB SLAMF1 CD40 ITGA5 CR2 ADAM8 CD53 LY9 ITGB4 TLR3 ENPEP FGFR4 CD244 JAK2 INSR VCAM1 CD52 GAPDH SEMA4D PRNP FCER1A TNFSF10 ANPEP BEX3 CD248 ADAM10 CD247 CD81 ITGAX CD101 MME ALCAM IL1R1 LY75 CD207 CD48 SLAMF7 FGFR1 ADGRE1 GATA3 ITGB5 CD44 SLC3A2 PGP NGFR SELP ABCG2 CD3G CD14 CXCR1 MUC1 FGFR3 FLT3 CD86 BTLA RHAG HP CXCR2 LEPR ICAM2 MYLIP TNFSF4 TFRC FGFR2 ITGA3

Column: supp_jem.20131371_JEM_20131371_TableS1.xlsx-Sheet2-Gene; supp_jem.20131371_JEM_20131371_TableS1.xlsx-Sheet3-Gene
Caption: Supplemental Material
Genes (198): MST1R MRC2 ADGRE1 CD52 TFRC CD79A NECTIN3 CCR4 CD5 CD33 CXCR2 TNFRSF8 CD46 ENTPD1 KIT CD7 CD2 PLAUR TLR1 PROM1 LY6S CD276 MS4A2 IFITM1 CD93 ART1 FAS MUC1 SLAMF7 MLXIP IL1R1 PGP PTGDR2 CD44 MME ART4 CD101 IL4R INSR SEMA7A FCGR1A ITGA1 ENPEP SDC1 CD68 CD3E CSF2RA CTLA4 RUNX1 LY75 BLNK PTGFRN CD247 ITGAM SELL EPHA7 PDGFRB ENPP1 SELPLG ITGA3 BMPR1B CD320 DPP4 PTPRC ADAM8 CCR5 ITGAE HP CD81 RUNX2 EPCAM CCR9 CD244 THY1 CD55 CD163 CD86 LGR5 IL3RA MRC1 CD226 ANPEP CD40 CSF1R BEX3 ITGB4 LAMP1 CD38 TLR2 FUT4 LAMP3 ITGB5 CXCR1 CXCR3 GP9 ITGAX ICAM1 LEPR TNFRSF4 RHAG JAM2 TEK LY6D TNFSF8 IL7R IL5RA FLT3 CD48 CCR3 FLT3LG LY9 CDCP1 GATA3 IL2RB CD80 CD4 ITGB2 ITGA2 CXCR5 IGF1R KLRD1 BST1 KLRK1 CD177 IL2RA CR2 CD3D CD36 FGFR1 CD151 CD207 PDGFRA CCR8 TLR9 IL6R ICAM5 CDH5 THBD PROCR FZD7 KEL CD14 DDR1 SIGLEC1 LIFR ALK MPL ADAM10 CD53 CD70 VCAM1 ITGA5 IL6ST ITGB7 CD79B ALCAM IGSF3 CD8A CCR6 KLRB1 SELE NGFR MELTF TNFRSF13B KRT20 KDR CCR1 LRP1 ABCG2 ICOSLG CD83 ICAM4 FGFR3 CXCR6 CD96 CD160 TLR4 MS4A1 FGFR4 ITGAV NCAM1 TNFRSF1A IL1R2 FYN CD37 BCAM CD3G CD180 CCR7 ITGAL CD109 TLR3 CD6 NT5E LAG3 BMPR1A SIGLEC5 TERT
